Source: Rummagene, which extracts columns of genes from supplementary tables. Genes are given as human symbols even where the study used another organism, and not in the table's order.

Genes (286): ABCA1, ABCG2, ACSL4, ACTA2, ACTR3, ACVR1, ADAM33, ADCYAP1, ADH6, AKAP14, AKR1B1, ALDH6A1, ALG6, ANKRD13A, AP3S1, APOA4, ARHGEF7, ARID1A, ARID1B, ATF4, ATF6B, ATRN, B3GALT2, BAZ1B, BCL2, BCL6, BPGM, BTBD7, BTG1, C8A, CACNA1B, CAMK2A, CAPZA1, CASP1, CASP3, CAT, CDT1, CELA1, CELF3, CENPQ, CHAF1B, CHMP6, CHRNG, CLDN18, CLDN3, CLOCK, CNGB3, COPB1, COX19, CPEB1, CPLX4, CSNK1E, CSTF3, CYP1A1, CYP1A2, CYP27A1, CYP3A4, CYP7A1, DBH, DCN, DDX6, DERA, DNAJC3, DNM1, DUSP8, EIF2AK3, ELOVL2, EME1, ENPP2, ESR1, EXOC4, EXOSC9, FABP2, FADS2, FBXO47, FDX1, FGF3, FGFRL1, FILIP1L, FOXO1, FRZB, FUCA1, GAPDH, GCLC, GDPD5, GHSR, GJA1, GLRX, GLRX2, GLUL, GNPAT, GPR83, GPSM1, GPX1, GPX3, GPX4, GRB2, GRIFIN, GRK6, GSR, GSS, GSTA2, GSTA3, GSTA4, GSTT1, GYS1, HAO2, HAPLN4, HCFC2, HCRT, HDAC2, HERC4, HGF, HINT1, HMOX1, HSF4, HYOU1, ID4, IFT57, IGF1, IKZF4, IL10, IL1B, IL2, IL21, IL22, IL33R, IL4I1, IL6, IL9, JAG1, KCNA10, KCNK3, KCNMA1, KCTD12, KEAP1, KIF23, KLF11, KRT19, KY, LAPTM4B, LDHB, LGALS3, LHX5, LIMK2, LPL, LRIT3, LYPLA1, MAP2K2, MAPKAPK3, MCM5, ME1, MEF2C, MGST1, MIA2, MITD1, MPG, MRPL46, MSMP, MT-CO2, MTPN, MUC2, MYH10, MYH9, NDRG1, NDUFS1, NFATC2, NIP7, NKX2-1, NKX2-8, NKX3-2, NMUR1, NMUR2, NR1D2, NSUN3, NUBPL, NXPH3, ODF2, ORMDL1, OTOA, PARP1, PAX1, PBX4, PCDH9, PCDHA1, PCDHA2, PDK3, PEMT, PEX11A, PITPNC1, PLA2G1B, PLSCR1, POR, PPARA, PPARD, PPARG, PPIB, PPM1K, PRKCE, PRKG1, PROS1, PSEN1, PTPRG, RAB33B, RAB3IL1, RAX, RBBP6, RBPJ, RHEB, RHOU, RIF1, RNF7, RNFT1, RPL30, RPL35, RPL5, RPL7A, RPS6KB1, RWDD2B, SAMD12, SAMD3, SAT1, SCP2, SEPTIN3, SGK1, SI, SLC10A7, SLC15A1, SLC16A1, SLC16A9, SLC27A4, SLC2A5, SLC38A8, SLC3A1, SLC41A2, SLC45A2, SLC5A1, SLC5A12, SLC6A19, SLC7A10, SLC7A5, SLC7A6, SLC7A7, SLC7A9, SMAD7, SNRPA1, SOCS1, SOD1, SPAG4, SPINK7, SRC, STK39, SYPL1, SYT10, TAB2, TAP2, TCP11, TFDP2, TGFB3, TGFBR1, TJP1, TLR2, TLR4, TMED10, TNFSF10, TNFSF8, TNNT2, TP53I3, TRIM67, TSHR, TSPAN7, TULP1, UBE2I, ULK2, USP8, VPREB3, VPS29, XDH, XPA, XPC, YBX1, YPEL1, YTHDC1, YWHAZ, ZCRB1, ZFHX3
Column: Table_1.xlsx-S1_Candidate_Genes-Genes_name
Caption: exposure to mycotoxins in poultry, was investigated as selected candidate genes in this study (**Supplementary Table 1, S1**)  Click here for additional data file

Paper: PMC10512063
